Gene lists read by software from the paper's tables and supplementary files (Rummagene). Names were converted to human gene symbols, whatever the organism studied; row order is not kept.

Genes (97): ZNF382, ZNF566, ZFP69, ZNF12, ZNF7, ZNF180, ZNF324, ZNF483, RBAK, ZKSCAN2, ZFP1, ZNF317, ZNF568, ZNF707, ZNF589, ZNF551, ZNF605, ZNF585B, ZNF287, ZNF433, ZNF597, ZNF175, ZNF213, ZNF184, ZNF324B, ZKSCAN5, ZNF558, ZKSCAN3, ZNF440, ZNF286A, ZFP14, ZNF18, ZFP28, ZNF274, ZNF454, ZNF782, ZNF263, ZFP30, ZKSCAN8, ZNF160, ZNF709, PRDM9, ZNF689, ZNF354C, ZNF285, ZNF785, ZNF570, ZNF250, ZNF569, ZNF496, ZNF426, ZNF251, ZNF354B, ZNF436, ZNF33B, ZNF667, ZNF2, ZNF764, ZSCAN25, ZNF205, ZNF45, ZIK1, ZKSCAN1, ZNF585A, ZNF8, ZFP82, ZFP69B, ZNF189, ZFP37, ZNF641, ZNF248, ZNF786, ZNF700, ZNF202, ZNF583, ZNF746, ZNF791, ZNF445, ZNF394, ZNF212, ZNF235, ZNF398, ZNF777, ZNF879, ZNF182, ZNF81, ZNF446, ZNF25, ZNF3, ZNF688, ZNF354A, ZFP90, ZNF282, ZNF606, ZKSCAN4, ZNF557, ZNF334
Column: pone.0056721.s009.xlsx-Sheet1-Hs_Gene_Symbol
Caption: (**Table S5**)  Conservation between mouse and human KRAB-ZFPs. The table contains pairs of conserved mouse and human KRAB-ZFPs and the percentage of homology between their C2H2 ZF domains calculated using the Clustal Omega tool.(XLSX)  Click here for additional data file

Genes (95): ZNF689, ZNF45, ZNF287, ZFP82, ZNF394, ZNF777, ZNF585A, ZNF454, ZNF597, ZNF184, ZNF605, ZNF112, ZKSCAN5, ZNF250, ZNF641, ZNF398, PRDM9, ZFP14, ZNF606, ZNF568, ZNF688, ZNF182, ZNF786, ZNF18, ZNF569, ZFP37, ZNF317, ZNF175, ZNF558, ZNF202, RBAK, ZNF81, ZNF25, ZNF324, ZNF3, ZNF791, ZNF436, ZFP69, ZNF251, ZNF879, ZNF274, ZNF354B, ZKSCAN4, ZNF566, ZNF433, ZKSCAN3, ZFP28, ZNF282, ZNF764, ZNF446, ZNF180, ZNF7, ZNF589, ZNF440, ZNF263, ZNF235, ZNF570, ZNF700, ZNF382, ZNF213, ZSCAN25, ZKSCAN2, ZNF354C, ZNF189, ZNF212, ZNF248, ZNF707, ZNF426, ZNF709, ZNF746, ZFP69B, ZFP30, ZKSCAN1, ZNF782, ZNF483, ZNF551, ZNF12, ZKSCAN8, ZNF785, ZNF324B, ZNF445, ZNF583, ZNF496, ZNF286A, ZFP1, ZNF160, ZNF585B, ZNF557, ZNF354A, ZNF33B, ZIK1, ZNF334, ZNF667, ZNF205, ZFP90
Column: pone.0056721.s009.xlsx-Sheet1-Hs_Ensembl_gene_ID

Genes (336): ZNF528, ZNF705D, ZNF180, ZNF7, ZNF614, ZNF676, ZNF551, ZNF286A, ZNF564, ZNF607, ZNF175, ZFP69B, ZNF860, ZNF589, ZNF571, ZNF253, ZNF273, ZNF599, ZNF792, ZNF773, ZNF707, ZNF699, ZKSCAN7, ZNF736, ZNF680, ZNF33B, ZNF331, ZNF587, ZNF425, ZNF382, ZNF749, ZNF443, ZNF99, ZNF446, ZKSCAN3, ZNF416, ZNF264, ZNF441, ZNF93, ZNF471, ZNF776, ZNF624, ZNF212, ZNF570, ZNF419, ZNF845, ZNF777, ZIM3, ZNF548, ZFP30, ZNF25, ZNF157, ZNF674, ZNF250, ZNF705A, ZNF248, ZNF823, ZNF257, ZNF284, ZNF496, PRDM9, ZNF468, ZNF483, ZNF747, ZNF682, ZNF717, ZNF484, ZNF436, ZNF700, ZNF275, ZNF202, ZNF34, ZNF440, ZNF282, ZNF816, ZNF584, ZNF814, ZNF582, ZNF610, ZNF844, ZNF334, ZNF84, ZNF688, ZNF85, ZNF251, ZNF552, ZNF404, ZNF765, ZNF426, ZNF510, ZNF160, ZNF283, ZNF114, ZNF778, ZNF197, ZNF230, ZNF350, ZNF559, ZNF585A, ZNF772, ZNF578, ZNF460, ZNF529, ZNF714, ZNF285, ZNF783, ZNF383, ZNF557, ZNF490, ZKSCAN5, ZNF439, ZNF347, ZNF681, ZNF875, ZNF81, ZNF786, ZNF667, ZNF223, ZNF793, ZNF473, ZFP1, ZNF708, ZNF705B, ZNF420, ZNF320, ZNF317, ZNF550, ZNF454, ZKSCAN2, ZNF343, ZNF630, ZNF433, ZNF569, ZNF730, ZNF540, ZNF37A, ZNF565, ZNF480, ZNF790, ZNF891, ZNF77, ZNF561, ZNF132, ZNF19, ZNF562, ZNF605, ZNF12, ZNF300, ZNF17, ZNF442, ZKSCAN8, ZNF729, ZNF785, ZNF256, ZNF268, ZNF136, ZNF583, ZFP37, ZNF671, ZFP82, ZKSCAN4, ZNF641, ZNF177, ZNF324, ZNF287, ZFP69, ZNF263, ZNF208, ZNF302, ZNF135, ZNF701, ZNF181, ZNF534, ZNF611, ZNF154, ZNF789, ZNF746, ZNF33A, ZNF679, ZNF233, ZNF20, ZNF91, ZNF227, ZNF766, ZNF678, ZNF189, ZNF782, ZNF79, ZFP28, ZNF549, ZNF493, ZNF726, ZNF813, ZNF235, ZNF829, ZNF92, ZNF398, ZNF3, ZNF26, ZNF662, ZNF878, ZNF613, ZNF563, ZNF487, ZNF267, ZNF311, ZNF597, ZNF43, ZNF517, ZNF560, ZNF514, ZNF724, ZNF41, RBAK, ZNF585B, ZNF100, ZNF417, ZNF665, ZNF14, ZNF415, ZNF222, ZNF780A, ZNF732, ZNF44, ZNF354C, ZNF713, ZNF525, ZNF205, ZNF573, ZNF879, ZNF596, ZNF324B, ZNF506, ZNF880, ZNF615, ZNF133, ZNF30, ZNF215, ZNF18, ZNF721, ZNF354B, ZNF527, ZNF195, ZNF182, ZNF184, ZNF791, ZNF546, ZNF619, ZNF98, ZNF836, ZNF669, ZNF274, ZNF418, ZNF566, ZFP14, ZNF221, ZSCAN25, ZNF846, ZNF429, ZIK1, ZNF10, ZNF138, ZNF705G, ZNF304, ZNF709, ZNF101, ZNF155, ZNF799, ZNF214, ZNF470, ZNF620, ZNF684, ZNF805, ZNF69, ZNF74, ZNF675, ZNF556, ZNF333, ZNF75A, ZNF75D, ZNF586, ZNF445, ZNF627, ZNF780B, ZNF485, PEG3, ZNF841, ZNF543, ZNF226, ZNF616, ZNF432, ZNF808, ZNF492, ZNF677, ZNF689, ZNF254, ZNF606, ZNF649, ZNF852, ZNF577, ZSCAN32, ZNF530, ZNF500, ZNF169, ZNF200, ZNF621, ZNF337, ZNF431, ZNF554, ZNF124, ZNF430, ZNF28, ZNF763, ZNF57, ZNF394, ZNF547, ZNF519, ZNF141, ZNF567, ZNF555, ZNF568, ZNF695, ZNF354A, ZNF211, ZNF224, ZNF225, ZFP90, ZKSCAN1, ZNF213, ZNF544, ZNF461, ZNF558, ZNF140, ZNF45, ZNF764, ZFP57
Column: pone.0056721.s008.xlsx-Sheet1-Corsinotti
Caption: , **Table S4**  Comparison between human KRAB-ZFP genes identified in this study and in previous studies [12]–[14] . Side by side comparison between lists of human KRAB-ZFP genes identified in this work and in previous ones. Highlighted in red, the newly identified genes in this work; highlighted in blue, the genes previously identified that were not scored with our approach.(XLSX)  Click here for additional data file

Genes (290): ZNF26, ZNF527, ZNF829, ZNF546, ZKSCAN7, ZNF37A, ZNF234, ZNF282, ZNF19, ZNF436, ZNF568, ZNF284, ZNF665, ZNF534, ZNF98, ZNF443, ZNF254, ZNF175, ZNF567, ZNF620, ZNF571, ZNF441, ZKSCAN1, ZIM3, ZNF354C, ZNF816, ZNF114, ZFP37, ZNF556, ZNF726, ZNF565, ZNF549, ZNF286A, ZNF283, ZNF607, ZNF678, ZNF765, ZNF700, ZNF616, ZNF519, ZNF517, ZFP69B, ZNF222, ZNF426, ZNF736, ZNF85, ZFP14, ZNF99, ZNF33A, ZNF562, ZNF675, ZNF28, ZNF354B, ZNF212, ZNF749, ZNF619, ZNF430, ZNF583, ZNF333, ZNF195, ZNF684, ZNF563, ZNF615, ZNF589, ZNF394, ZNF45, ZNF585B, ZKSCAN4, ZNF253, ZNF529, ZNF226, ZNF709, ZNF780B, ZNF100, ZNF599, ZNF225, ZNF799, ZNF621, ZNF569, ZNF490, ZNF649, ZNF707, ZFP1, ZNF230, ZNF264, ZNF213, ZNF331, ZNF302, ZNF766, ZNF492, ZNF555, ZIK1, ZKSCAN8, ZNF267, ZNF721, ZNF287, ZNF221, ZNF92, ZNF624, ZNF746, ZNF662, ZNF778, ZNF548, ZNF564, ZNF747, ZNF442, ZNF708, ZFP30, ZNF791, ZNF7, ZNF585A, ZNF860, ZNF841, ZNF227, ZNF681, ZNF93, ZFP90, ZNF484, ZNF596, ZNF689, ZNF680, ZNF669, ZNF177, ZNF30, ZNF597, ZNF18, ZNF676, RBAK, ZNF189, ZNF233, ZNF155, ZNF91, ZNF667, ZNF682, ZNF440, ZNF350, ZNF471, ZNF69, ZNF311, ZNF705D, ZNF273, ZNF732, ZNF419, PEG3, ZNF420, ZNF347, ZNF763, ZNF510, ZNF433, ZNF783, ZFP57, ZNF577, ZNF558, ZNF729, ZNF554, ZNF382, ZNF561, ZNF485, ZNF180, ZNF3, ZFP28, ZNF14, ZNF560, ZNF528, ZKSCAN2, ZNF202, ZNF780A, ZNF540, ZNF823, ZNF79, ZNF10, ZNF429, ZNF605, ZNF836, ZNF136, ZNF611, ZNF398, ZNF141, ZNF160, ZNF320, ZKSCAN5, ZNF25, ZNF713, ZNF813, ZNF285, ZKSCAN3, ZNF12, ZNF43, ZNF205, ZNF764, ZNF717, ZFP69, ZNF514, ZNF304, ZNF251, ZNF714, ZNF263, ZNF846, ZNF805, ZNF705G, ZNF480, ZNF20, ZNF506, ZNF792, ZNF33B, ZNF197, ZNF790, ZNF566, ZNF701, ZNF789, ZNF786, ZNF559, ZFP82, ZNF525, ZNF461, ZNF627, ZNF77, ZNF257, PRDM9, ZNF496, ZNF793, ZNF570, ZNF679, ZNF354A, ZNF17, ZNF705A, ZNF250, ZNF468, ZNF483, ZNF782, ZNF383, ZNF772, ZNF473, ZNF439, ZNF140, ZNF852, ZNF432, ZNF404, ZNF573, ZNF875, ZNF124, ZNF214, ZNF248, ZNF169, ZNF415, ZNF101, ZNF614, ZNF543, ZNF730, ZNF610, ZNF808, ZNF470, ZNF844, ZNF208, ZNF224, ZNF695, ZNF641, ZNF445, ZNF878, ZNF493, ZNF317, ZNF613, ZNF500, ZNF84, ZNF268, ZNF785, ZNF777, ZNF215, ZNF181, ZNF300, ZNF677, ZNF425, ZNF688, ZNF557, ZNF850, ZNF578, ZNF845, ZNF773, ZNF547, ZNF44, ZNF454, ZNF699, ZNF235, ZNF57, ZNF223, ZNF431, ZNF75A, ZNF34, ZNF582, ZNF184
Column: pone.0056721.s008.xlsx-Sheet1-Tadepally

Genes (291): ZNF679, PEG3, ZNF570, ZNF28, ZNF473, ZNF850, ZFP30, ZNF430, ZNF510, ZNF347, ZNF257, ZNF589, ZNF506, ZNF616, ZNF233, ZNF440, ZNF721, ZNF582, ZNF649, ZNF783, ZNF99, ZNF442, ZNF786, ZNF490, ZNF17, ZNF223, ZNF789, ZNF852, ZNF528, ZNF669, ZNF699, ZNF780B, ZNF34, ZNF468, ZNF85, ZNF331, ZFP69B, ZNF471, ZNF791, ZNF100, ZNF251, ZNF816, ZNF420, ZNF181, ZNF614, ZNF844, ZNF688, ZNF519, ZNF283, ZNF571, ZNF37A, ZNF33A, ZNF695, ZNF662, ZNF25, ZNF169, ZNF263, ZNF311, ZNF484, ZNF780A, ZIK1, ZNF177, ZNF136, ZNF485, ZNF432, ZNF267, ZNF454, ZNF33B, ZNF3, ZNF284, ZNF540, ZNF75A, ZNF554, ZNF354A, ZNF829, ZNF496, ZNF613, ZNF665, ZNF746, ZNF354C, ZNF678, ZNF383, ZNF268, ZNF578, ZNF14, ZNF566, ZNF790, ZNF596, ZNF333, ZNF615, ZNF793, ZNF500, ZNF534, ZNF682, ZNF620, ZNF777, ZNF398, ZNF782, ZNF282, ZFP57, ZNF43, ZNF689, ZNF547, ZNF197, ZNF124, ZNF208, ZNF18, ZNF354B, ZNF569, ZNF226, ZNF621, ZNF707, ZNF836, ZNF563, ZNF10, ZNF302, ZNF714, ZNF732, ZNF425, ZNF708, ZNF26, ZNF221, ZNF808, ZNF7, ZNF493, ZNF765, ZNF205, ZNF514, ZNF419, ZFP90, ZFP14, ZNF429, ZNF180, ZNF234, ZKSCAN1, ZKSCAN2, ZNF285, ZFP1, ZNF577, ZNF382, ZNF747, ZIM3, ZNF772, ZNF441, ZNF619, ZNF684, ZNF480, ZNF562, ZNF79, ZNF583, ZNF101, ZNF155, ZNF184, ZNF394, ZNF730, ZNF763, ZFP82, ZNF529, ZNF492, ZNF20, ZNF611, ZNF114, ZNF677, ZNF778, ZKSCAN7, ZNF527, ZNF254, ZFP69, ZNF415, ZNF567, ZNF202, ZNF749, ZNF785, ZNF610, ZNF19, ZNF561, ZFP37, ZNF773, ZNF195, ZNF597, ZNF705A, ZNF227, ZNF84, ZNF160, ZNF624, ZNF726, ZNF627, ZNF558, ZNF431, ZNF213, ZNF439, ZKSCAN5, ZNF823, ZNF66, ZNF585B, ZNF300, ZNF860, ZNF556, ZNF841, ZNF700, ZNF641, ZNF404, ZNF875, ZNF69, ZNF93, ZNF792, ZNF845, ZNF701, ZNF549, ZNF98, ZKSCAN4, ZNF607, ZNF215, ZNF225, ZNF264, ZNF717, RBAK, ZNF141, ZNF77, ZNF350, ZNF235, ZNF44, PRDM9, ZNF555, ZNF483, ZNF585A, ZNF140, ZNF304, ZNF565, ZNF445, ZNF250, ZNF676, ZNF224, ZNF764, ZNF45, ZNF433, ZFP28, ZNF568, ZNF736, ZNF426, ZNF729, ZNF286A, ZNF461, ZNF287, ZNF92, ZNF517, ZNF846, ZNF713, ZNF681, ZNF560, ZNF599, ZNF548, ZNF253, ZNF189, ZNF675, ZNF317, ZNF878, ZKSCAN3, ZNF230, ZNF30, ZNF525, ZNF564, ZNF605, ZNF320, ZNF222, ZNF248, ZNF212, ZNF813, ZKSCAN8, ZNF557, ZNF799, ZNF57, ZNF680, ZNF766, ZNF436, ZNF12, ZNF573, ZNF543, ZNF546, ZNF443, ZNF470, ZNF709, ZNF91, ZNF805, ZNF175, ZNF559, ZNF214, ZNF273, ZNF667, ZNF705G, ZNF705D
Column: pone.0056721.s008.xlsx-Sheet1-Nowick

Genes (325): ZNF624, ZNF671, ZNF689, ZNF205, ZNF534, ZNF747, ZNF114, ZNF268, ZNF554, ZNF544, ZNF324, ZNF846, ZNF619, ZNF790, ZNF708, ZNF485, PEG3, ZNF528, ZKSCAN2, ZNF230, ZNF583, ZNF558, ZNF227, ZNF155, ZNF101, ZNF85, ZNF674, ZNF621, ZNF37A, ZKSCAN7, ZNF766, ZNF215, ZNF133, ZNF792, ZNF419, ZNF93, ZNF34, ZNF587, ZNF763, ZNF783, ZNF426, ZNF394, ZNF44, ZNF799, ZNF320, ZNF446, ZNF41, ZNF202, ZNF431, ZNF878, ZNF699, ZIM3, ZNF726, ZNF184, ZNF154, ZNF225, ZNF681, ZNF81, ZNF169, ZNF222, ZNF197, ZNF441, ZNF443, ZNF730, ZNF57, ZNF18, ZNF786, ZNF597, ZNF551, ZNF547, ZNF233, ZNF483, ZNF776, ZNF98, ZNF567, ZNF84, ZNF506, ZNF14, ZFP14, ZNF577, ZNF256, ZNF257, ZNF235, ZFP92, ZNF808, ZFP69, ZNF836, ZNF354B, ZNF275, ZNF582, ZFP28, ZNF480, ZNF665, ZNF382, ZNF679, ZNF136, ZNF416, ZNF12, ZNF841, ZNF425, ZNF226, ZNF778, ZNF10, ZNF333, ZNF304, ZNF627, ZNF182, ZNF354C, ZNF529, ZNF175, ZNF436, ZNF717, ZNF789, ZNF565, ZNF311, ZNF713, ZNF556, ZNF471, ZNF468, ZNF415, ZNF563, ZNF19, ZNF611, ZIK1, ZNF490, ZNF630, ZNF211, ZNF765, ZNF791, ZNF525, ZNF530, ZNF282, ZNF780A, ZFP1, ZNF695, ZNF510, ZNF77, ZNF785, ZKSCAN4, ZFP82, ZNF324B, ZNF177, ZNF28, ZNF75D, ZNF132, ZNF26, ZNF585B, ZNF263, ZNF605, ZNF584, ZNF141, ZNF620, ZNF662, ZFP57, ZNF496, ZNF675, ZNF585A, ZNF845, ZNF189, ZNF223, ZNF300, ZNF221, ZNF746, ZNF571, ZNF777, ZNF707, ZNF540, ZNF610, ZNF514, ZNF473, ZNF823, ZNF284, ZNF764, ZFP30, ZNF20, ZNF3, ZNF337, ZNF250, ZNF549, ZNF773, ZNF589, ZNF578, ZNF805, ZNF782, RBAK, ZNF732, ZNF701, PRDM9, ZNF383, ZNF33B, ZNF714, ZNF180, ZNF682, ZNF445, ZNF552, ZNF135, ZNF430, ZNF253, ZNF273, ZNF470, ZNF91, ZNF614, ZNF74, ZNF30, ZNF780B, ZNF560, ZNF616, ZNF570, ZNF285, ZNF813, ZNF606, ZNF17, ZNF844, ZNF562, ZNF195, ZNF729, ZNF274, ZNF75A, ZNF7, ZNF432, ZNF331, ZNF615, ZNF641, ZNF613, ZNF417, ZNF852, ZNF45, ZNF793, ZNF555, ZNF99, ZNF264, ZFP69B, ZNF267, ZNF484, ZNF283, ZNF669, ZNF599, ZNF569, ZNF573, ZNF461, ZNF100, ZNF317, ZNF543, ZNF343, ZNF25, ZNF517, ZNF404, ZNF709, ZNF678, ZNF454, ZNF546, ZNF418, ZNF829, ZNF568, ZNF680, ZNF566, ZFP37, ZNF667, ZNF69, ZNF347, ZKSCAN5, ZNF492, ZKSCAN8, ZNF429, ZNF286A, ZNF354A, ZNF816, ZNF564, ZNF688, ZNF212, ZNF500, ZNF561, ZNF607, ZNF548, ZNF33A, ZNF350, ZNF420, ZNF860, ZNF559, ZNF124, ZNF254, ZNF749, ZNF705A, ZNF433, ZNF705G, ZNF92, ZKSCAN1, ZNF676, ZNF248, ZNF772, ZNF736, ZNF398, ZNF251, ZNF157, ZNF586, ZNF700, ZNF181, ZNF649, ZNF334, ZNF440, ZNF214, ZNF596, ZNF160, ZNF287, ZNF302, ZNF442, ZNF79, ZNF140, ZNF208, ZNF527, ZKSCAN3, ZNF493, ZNF814, ZNF224, ZNF684, ZNF43, ZNF705D, ZNF439, ZNF875, ZFP90, ZNF677, ZNF519, ZNF213, ZNF721, ZNF557
Column: pone.0056721.s008.xlsx-Sheet1-Thomas

Genes (348): ZNF17, ZNF689, ZFP1, ZNF251, ZNF124, ZNF415, ZNF705B, ZNF583, ZNF81, ZNF680, ZNF182, ZNF616, ZNF607, ZNF860, ZNF180, ZIK1, ZNF582, ZNF510, ZNF675, ZNF446, ZNF268, ZNF554, ZNF514, ZNF263, ZNF169, ZKSCAN5, ZNF212, ZNF585A, ZNF684, ZNF226, ZNF658, ZNF506, ZNF398, ZNF114, ZNF619, ZNF213, ZNF324, ZNF136, ZNF786, ZNF566, ZNF273, ZNF556, ZNF473, PRDM9, ZNF354B, ZNF727, ZNF2, ZNF714, ZNF99, ZNF746, ZNF223, ZNF432, ZNF224, ZNF793, ZNF354C, ZNF350, ZNF852, ZNF7, ZNF682, ZFP90, ZNF562, ZNF844, ZNF613, ZNF44, ZNF570, ZNF74, ZNF470, ZNF717, ZNF486, ZFP57, ZNF485, ZSCAN25, ZIM2, ZKSCAN8, ZNF264, ZNF92, ZNF85, ZNF225, ZFP37, ZFP30, ZNF778, ZFP28, ZNF606, ZNF649, ZNF311, ZNF155, ZNF671, ZNF543, ZNF701, ZNF439, ZNF563, ZNF841, ZNF676, ZNF18, ZNF785, ZNF429, ZKSCAN4, ZNF14, ZNF724, ZNF492, ZNF484, ZNF287, ZNF383, ZNF615, ZNF729, ZNF26, ZNF799, ZNF555, ZNF57, ZNF33B, ZNF709, ZNF8, ZNF765, ZNF578, ZNF433, ZNF891, ZKSCAN7, ZNF641, ZNF587, ZNF614, ZNF404, ZNF667, ZNF496, ZNF354A, ZNF670, ZNF100, ZNF445, ZNF138, ZNF705A, ZNF214, ZNF382, ZNF460, ZNF43, ZNF133, ZNF284, ZNF84, ZNF304, ZNF782, ZNF713, ZNF688, ZNF551, ZNF879, ZFP14, ZNF679, ZNF528, ZNF285, ZNF569, ZNF431, ZNF256, ZNF530, ZNF599, ZNF274, ZNF805, ZNF764, ZNF547, ZNF814, ZNF417, ZNF875, ZNF25, ZNF557, ZNF534, ZFP69, ZSCAN32, ZNF157, ZNF674, ZNF500, ZNF665, ZNF45, ZNF816, ZNF257, ZNF98, ZNF772, ZNF525, ZNF91, ZNF627, ZNF37A, ZNF813, ZNF320, ZNF436, ZNF229, ZNF721, ZNF568, ZNF211, ZNF12, ZNF461, ZNF189, ZNF75D, ZNF558, ZNF317, ZNF620, ZNF747, ZNF529, ZNF493, ZNF337, RBAK, ZNF790, ZNF829, ZNF705G, ZNF425, ZNF773, ZNF589, ZNF546, ZNF695, ZNF823, ZNF669, ZNF776, ZNF483, ZNF454, ZNF10, ZNF846, ZNF160, ZNF708, ZNF141, ZNF605, ZNF230, ZNF177, ZNF140, ZNF69, ZNF780A, ZNF560, ZNF611, ZNF440, ZNF208, ZNF324B, ZNF577, ZNF780B, ZNF777, ZNF3, ZNF30, ZNF195, ZNF227, ZNF783, ZNF267, ZNF418, ZNF154, ZNF624, ZNF34, ZNF283, ZNF20, ZNF302, ZNF334, ZNF700, ZNF250, ZNF28, ZNF487, ZNF286A, ZNF41, ZNF597, ZNF75A, ZNF33A, ZNF559, ZNF625, ZNF254, ZNF699, ZNF300, ZNF19, ZNF540, ZNF197, ZNF430, ZNF552, ZNF471, ZFP82, ZNF567, ZNF275, ZNF135, ZNF626, ZNF282, ZNF681, ZNF571, ZNF79, ZNF596, ZNF90, ZNF205, ZNF181, ZNF880, ZNF564, ZKSCAN2, ZNF343, ZNF792, ZNF630, ZNF610, ZNF215, ZNF749, ZNF726, ZNF527, ZNF736, ZNF132, ZNF419, ZNF707, ZNF233, ZNF235, ZNF200, ZNF175, ZNF621, ZNF763, ZIM3, ZNF549, ZNF791, ZNF221, ZNF517, ZNF222, ZNF93, ZKSCAN1, ZNF730, ZNF705D, ZNF416, ZNF544, ZFP69B, ZNF586, ZNF519, ZNF565, ZNF479, ZNF789, ZNF737, ZNF480, ZNF202, ZNF585B, ZNF442, ZNF426, ZNF468, ZNF77, ZNF347, ZNF443, ZNF878, ZNF678, ZNF331, ZNF101, ZNF573, ZNF732, ZNF808, ZNF677, ZNF716, ZNF253, ZNF333, ZNF184, ZNF548, ZNF836, ZNF662, ZNF248, ZKSCAN3, ZNF394, ZNF441, ZNF766, ZNF420, ZNF845, ZNF561, ZNF490, ZNF584
Column: pone.0056721.s008.xlsx-Sheet1-Corsinotti_1

Genes (362): ZNF224, ZNF283, ZNF695, ZNF585A, ZNF727, ZNF587, ZNF525, ZNF460, ZNF136, ZNF45, ZNF688, ZNF487, ZNF613, ZNF684, ZNF84, ZNF746, ZNF354A, ZNF480, ZNF69, ZNF200, ZNF440, ZNF229, ZNF584, ZNF184, SSX2B, ZNF98, ZNF99, ZNF75D, ZNF251, ZNF257, ZNF571, ZNF705B, ZNF625, ZNF225, ZNF350, ZNF546, ZNF433, ZNF100, ZNF468, ZNF3, ZNF517, PRDM7, ZNF157, ZNF473, ZNF41, ZNF616, ZNF85, ZFP69B, ZNF284, ZNF17, ZNF667, ZNF154, ZNF764, ZNF354B, ZNF250, ZSCAN25, ZFP90, ZNF77, ZNF19, ZNF436, ZNF419, ZNF75A, ZNF816, ZNF780A, ZNF790, ZNF681, ZNF766, ZNF705D, ZNF836, ZNF680, ZNF624, ZNF791, ZNF317, ZNF721, ZFP14, ZNF780B, ZNF626, ZNF34, ZNF551, ZFP30, ZNF552, ZNF879, ZNF177, ZNF81, ZNF175, ZNF573, ZNF749, ZNF479, ZNF671, ZNF443, ZNF33A, ZNF519, ZNF273, ZNF213, ZNF114, ZNF716, ZNF195, ZNF862, ZKSCAN4, ZNF431, SSX1, ZNF563, ZNF90, ZNF844, ZNF765, ZNF470, ZNF398, ZNF772, ZNF708, ZNF416, ZNF37A, ZNF18, ZNF311, KRABD2, ZFP57, ZNF282, ZNF180, ZNF155, ZNF701, ZNF496, ZNF641, ZNF223, ZNF699, ZNF763, ZNF729, ZNF678, ZNF471, ZNF596, ZNF823, ZNF724, ZNF287, ZNF562, ZNF267, ZNF256, ZNF43, ZNF202, ZIM3, ZNF500, ZNF619, ZNF275, ZNF589, ZNF182, POGK, ZNF606, ZNF160, ZKSCAN7, ZNF181, ZNF302, ZNF559, ZNF891, ZNF454, ZNF7, ZNF783, ZNF621, ZNF461, ZKSCAN1, ZNF846, ZNF674, ZFP69, ZNF814, ZNF324B, ZNF10, ZNF528, ZNF789, ZNF92, ZNF555, ZNF12, ZNF30, ZNF707, ZNF738, ZNF417, ZNF583, ZNF714, ZNF91, ZNF138, ZNF493, ZNF570, ZNF347, ZNF564, ZNF566, ZNF527, ZNF2, ZNF665, ZNF382, ZNF420, ZNF615, ZNF679, ZNF605, ZNF878, ZNF324, ZNF543, ZNF561, ZNF700, ZKSCAN2, ZNF254, ZNF568, ZNF841, ZNF852, ZNF33B, ZNF732, ZNF418, ZNF506, ZNF132, ZNF439, ZNF300, ZNF214, ZFP82, ZNF736, ZNF705A, ZNF248, ZNF567, ZNF670, ZNF705G, ZNF486, SSX3, ZNF79, ZNF404, ZNF101, ZNF597, ZNF549, ZNF808, ZNF676, ZNF510, ZNF614, ZNF169, ZNF607, ZNF263, ZNF630, ZNF805, ZNF778, ZNF334, ZNF274, ZNF662, ZNF189, KRABD4, ZFP1, ZNF547, SSX4, ZNF585B, ZNF799, ZNF268, ZNF221, ZNF726, ZNF620, ZNF569, ZNF786, ZNF548, ZNF611, ZNF554, ZNF26, ZNF28, ZNF717, ZNF785, ZNF582, ZNF57, ZKSCAN3, ZNF713, ZNF737, ZNF514, ZNF446, ZNF432, ZNF544, ZNF430, ZNF253, ZNF556, ZNF586, ZSCAN32, SSX5, ZKSCAN5, ZNF677, ZNF776, ZNF484, ZNF383, ZNF20, ZNF558, ZNF445, ZNF426, ZFP28, ZNF394, ZNF233, ZNF304, ZNF540, ZNF709, ZNF793, ZNF442, ZNF860, ZNF483, ZNF124, ZNF135, PRDM9, ZNF485, ZNF331, ZNF93, ZNF141, SSX2, ZNF140, ZNF211, ZNF230, ZNF777, ZNF773, ZNF675, ZNF792, ZNF565, ZNF880, ZNF333, ZNF492, ZFP37, ZNF875, ZNF264, ZNF354C, ZNF235, ZNF337, ZNF441, ZNF730, ZNF205, ZNF747, ZNF222, ZNF599, ZNF577, ZNF557, ZNF429, ZNF669, ZNF44, SSX4B, ZNF578, RBAK, ZNF74, ZNF285, ZNF529, ZNF425, ZNF649, ZNF610, ZNF320, ZNF782, ZNF415, ZNF534, KRABD1, ZNF689, ZNF343, ZNF286A, ZNF208, ZNF212, ZNF215, ZNF25, ZNF682, ZNF530, ZIK1, ZNF627, ZNF560, ZNF595, ZKSCAN8, ZNF133, ZNF14, ZNF227, ZNF829, ZNF8, ZNF658, ZNF226, ZNF845, ZNF490, ZNF197, ZNF813
Column: pone.0056721.s007.xlsx-Sheet1-Gene_symbol
Caption: , **Table S3**  List of human genes encoding for KRAB-containing proteins. The table was generated with the same approach and criteria for Table S1. It does not contain the annotation of human genomic clusters.(XLSX)  Click here for additional data file

Genes (354): ZNF181, ZNF19, ZNF263, ZNF254, ZNF182, SSX3, ZNF98, ZNF577, ZNF485, ZNF394, ZNF233, ZNF709, ZNF202, ZNF789, ZNF589, ZNF514, ZNF425, ZNF157, ZNF578, ZNF225, SSX2, ZNF596, ZKSCAN4, ZNF717, ZNF175, ZNF124, ZNF84, ZNF275, ZNF519, ZNF780A, ZNF836, ZNF93, ZNF678, ZNF680, ZNF317, ZNF816, ZNF620, ZNF700, ZNF747, ZNF221, ZNF420, ZNF311, ZNF684, ZNF90, ZNF517, ZNF862, ZNF568, ZNF705G, ZNF880, ZNF525, ZIM3, ZNF418, ZNF688, ZNF215, ZNF492, ZNF506, ZNF267, ZNF816-ZNF321P, ZNF675, ZNF235, ZNF569, ZNF26, ZNF551, ZNF136, ZNF552, ZNF667, ZNF302, ZNF587, ZNF324, ZNF528, ZNF844, ZNF573, ZNF154, ZNF500, ZNF287, ZNF630, ZNF45, ZNF662, ZNF439, ZNF273, ZNF695, ZNF829, ZNF37A, ZNF565, ZNF540, ZNF674, ZNF114, ZNF69, ZNF487, ZNF133, ZNF783, ZNF256, ZNF550, ZNF627, ZNF689, ZNF141, ZNF738, ZNF765, ZNF443, ZIK1, ZNF283, ZNF91, ZNF701, ZNF227, ZNF737, ZFP30, ZNF567, ZNF282, ZNF669, ZNF189, ZNF415, ZNF490, ZNF679, ZNF460, ZNF81, ZNF333, ZNF79, ZNF891, ZNF793, ZNF426, ZNF626, ZFP69, ZNF433, ZFP1, ZNF546, ZNF138, ZNF257, ZNF461, ZNF585B, ZNF304, ZNF213, ZNF197, ZNF764, ZNF785, ZNF571, ZNF543, ZNF17, ZNF432, ZFP14, ZNF417, ZNF286A, ZNF10, ZNF721, KRABD1, ZNF792, KRABD2, ZNF799, ZNF274, ZNF529, ZNF682, ZNF558, ZNF875, ZKSCAN8, ZNF208, ZNF605, ZNF484, SSX5, ZNF25, ZNF584, ZNF343, ZNF570, ZNF544, ZNF776, ZNF347, ZNF582, ZNF852, ZNF211, ZNF547, ZNF778, ZNF18, ZNF382, ZNF564, ZNF616, ZNF777, ZNF879, ZNF780B, ZNF431, PRDM7, ZNF705B, ZNF610, ZNF480, ZNF586, ZNF155, ZNF28, ZNF354B, ZNF814, ZNF268, ZNF135, ZFP69B, ZNF555, ZNF665, ZNF732, ZNF611, ZNF763, ZNF808, ZNF180, ZNF554, ZNF563, ZSCAN25, ZNF354C, ZNF730, ZNF33B, ZNF736, ZNF671, ZNF496, ZNF772, ZFP57, POGK, ZNF813, ZNF705A, ZNF471, ZNF300, ZNF429, ZNF264, ZKSCAN1, ZNF805, ZNF112, ZNF746, ZNF641, ZNF583, ZNF549, ZNF860, ZNF445, ZNF92, ZNF530, ZFP90, ZNF30, ZNF724, ZNF486, ZNF527, ZNF479, ZNF649, ZNF729, ZNF716, ZNF773, ZNF470, ZNF354A, ZNF41, ZNF845, ZNF248, ZNF548, SSX1, ZNF510, ZNF184, ZNF790, ZNF823, ZNF33A, ZNF454, ZNF77, ZNF625, ZNF100, ZKSCAN5, ZNF441, ZNF57, ZNF613, ZNF75D, ZNF85, ZNF99, ZNF705D, ZNF473, KRABD4, ZNF284, ZNF624, ZNF606, ZNF681, ZNF337, ZNF560, ZNF383, ZFP82, ZNF708, ZNF713, ZNF562, ZNF557, RBAK, ZNF782, ZNF7, ZNF707, ZNF212, ZNF320, ZNF230, ZNF561, ZNF786, ZNF74, ZNF714, ZNF468, ZNF250, ZKSCAN2, ZNF436, ZNF493, ZNF677, ZNF446, ZNF214, ZNF749, PRDM9, ZNF3, ZNF607, ZNF699, ZNF324B, ZNF621, ZNF791, ZNF599, ZNF200, ZNF614, ZNF419, ZNF619, ZNF205, ZNF416, ZNF841, ZNF226, ZNF878, ZNF398, ZNF251, ZNF615, ZFP28, ZNF14, ZNF195, ZNF223, ZFP37, ZNF177, ZNF160, ZNF75A, ZNF442, ZNF440, ZNF253, ZNF350, ZNF597, ZNF888, ZNF534, ZNF43, ZNF140, ZNF559, ZSCAN32, ZNF430, ZNF334, ZNF331, ZNF846, ZNF132, ZKSCAN3, ZNF585A, ZNF566, ZNF12, ZNF34, ZNF676, ZNF766, ZNF556, ZNF404, ZNF20, ZNF101, ZNF169, ZKSCAN7, ZNF44, ZNF483, ZNF222, ZNF726
Column: pone.0056721.s007.xlsx-Sheet1-Ensembl_Gene_ID

Paper: PMC3579818
